Gene lists read by software from the paper's tables and supplementary files (Rummagene). Names were converted to human gene symbols, whatever the organism studied; row order is not kept.

Genes (6): PRKAA1, PRKAA2, PRKAB1, PRKAB2, PRKAG1, PRKAG2
Column: fj.201801225R.nxml--Gene

Paper: PMC6338636
